Paper: PMC12505692
Source: Rummagene, which extracts columns of genes from supplementary tables. Genes are given as human symbols even where the study used another organism, and not in the table's order.

Column: 12879_2025_Article_11664.nxml-Table_2-Gene_name
Genes (7): ATF3, ATM, GAPDH, HIF1A, HRAS, IDH1, MAPK8

Column: 12879_2025_Article_11664.nxml-Table_7-Name
Genes (6): ATF3, ATM, HIF1A, HRAS, IDH1, MAPK8

Column: 12879_2025_11664_MOESM1_ESM.xlsx-Significant_genes-GeneName
Genes (2208): AAGAB, AARSD1, ABCB8, ABCC1, ABCC3, ABCC4, ABCD3, ABCF1, ABHD14A-ACY1, ABHD18, ABHD2, ABHD3, ABI1, ABI2, ABLIM2, ABLIM3, ABTB3, ACAA1, ACAA2, ACACB, ACAD11, ACADM, ACADSB, ACADVL, ACBD4, ACD, ACE, ACOT2, ACOT8, ACOT9, ACP5, ACSF3, ACSL1, ACSL6, ACSS2, ACSS3, ACTG1, ACYP1, ACYP2, ADA2, ADAM15, ADAP2, ADCY6, ADD1, ADGRE2, ADGRE3, ADGRE5, ADGRG1, ADHFE1, ADIPOR1, ADPRH, ADRA2B, ADSL, AFF2, AFF3, AFG2B, AGAP1, AGAP3, AGAP5, AGBL5, AGRN, AHCY, AHNAK, AIFM3, AK1, AK2, AK4, AK5, AKAP10, AKAP13, AKAP8L, AKAP9, AKIP1, AKR1A1, AKR1E2, AKR7A2, AKT2, AKT3, AKTIP, ALDH3A2, ALDH3B1, ALDH5A1, ALG11, ALG3, ALKBH7, ALOX15, ALPK2, AMD1, AMIGO1, AMPD2, ANAPC15, ANAPC4, ANAPC5, ANAPC7, ANGEL2, ANKIB1, ANKLE1, ANKLE2, ANKMY1, ANKRD26, ANKRD36B, ANKRD42, ANO6, ANXA2, ANXA3, ANXA5, ANXA6, AOC3, AP1B1, AP1G1, AP1M2, AP2B1, AP3S2, AP5S1, APBB1, APBB3, APC, APEH, API5, APMAP, APOBEC3B, APOLD1, APOOL, APP, AQP1, ARAF, AREG, ARF3, ARFIP2, ARFRP1, ARHGAP19, ARHGAP22, ARHGAP27, ARHGAP33, ARHGAP5, ARHGAP9, ARHGEF3, ARHGEF33, ARHGEF40, ARHGEF6, ARID1A, ARID3A, ARMC10, ARMC7, ARMC8, ARPC2, ARSB, ASAH1, ASAP1, ASB8, ASCC2, ASH2L, ASL, ASPSCR1, ASRGL1, ASTE1, ASTN2, ASXL1, ATAD2, ATF3, ATF7IP, ATF7IP2, ATG13, ATG4A, ATG9A, ATL2, ATM, ATP1B3, ATP2C1, ATP5F1A, ATP5F1D, ATP5MC2, ATP5MC3, ATP6AP2, ATP6V1D, ATP6V1H, ATP8B4, ATRAID, ATXN10, ATXN2L, AUTS2, B3GAT3, B4GALT3, BABAM1, BABAM2, BAG6, BAIAP2, BAIAP2L2, BANF1, BANK1, BANP, BAP1, BARD1, BAZ1A, BBS2, BCAT1, BCKDK, BCL10, BCL2L11, BCL6, BCL7B, BCLAF1, BCORL1, BCR, BECN1, BFAR, BICD1, BICRAL, BIN1, BIRC2, BLNK, BLZF1, BMAL1, BORCS8-MEF2B, BPTF, BRD1, BRF1, BRME1, BSCL2, BTBD3, BTBD7, BTN2A1, BTN2A2, BTN3A2, BTN3A3, BTNL3, BUD23, BZW1, C12orf75, C15orf40, C17orf75, C19orf12, C19orf25, C1R, C1orf159, C1orf53, C2, C20orf96, C2orf42, C4BPA, C6orf132, C8G, CA1, CA4, CAAP1, CABP5, CABP7, CACNA2D2, CACNB4, CACTIN, CAD, CALCOCO2, CAMK2D, CAMKK2, CAMKMT, CAP1, CAPG, CAPN3, CAPNS1, CARD10, CARD8, CARF, CARNS1, CARS2, CASK, CASP10, CASP8, CAST, CBFA2T2, CBLL1, CBY1, CC2D1B, CCAR1, CCAR2, CCDC125, CCDC141, CCDC174, CCDC18, CCDC28A, CCDC32, CCDC88C, CCDC91, CCDC93, CCDC9B, CCER2, CCHCR1, CCIN, CCL3L1, CCM2, CCNA1, CCNC, CCNG1, CCNJ, CCNQ, CCSER2, CCT3, CCT5, CCT6B, CCT7, CD151, CD164, CD22, CD300LF, CD3E, CD40, CD44, CD63, CD81, CD82, CD84, CD8A, CD9, CD96, CDC27, CDC40, CDC7, CDCA8, CDH23, CDIN1, CDIP1, CDK3, CDK4, CDK7, CDKN3, CDV3, CEACAM1, CELF2, CELF6, CENPS-CORT, CENPT, CEP104, CEP120, CEP131, CEP152, CEP164, CEP170B, CEP192, CEP44, CEP57L1, CEP70, CEP76, CEP78, CEP85, CERCAM, CERS2, CFAP119, CFAP36, CFAP45, CHD2, CHD4, CHD8, CHEK2, CHI3L2, CHID1, CHMP2A, CHN1, CHN2, CHP1, CHRAC1, CHRNA5, CHST8, CHTF8, CILK1, CIRBP, CIZ1, CKAP2, CKLF, CLASP1, CLASP2, CLASRP, CLEC16A, CLHC1, CLIC1, CLINT1, CLK1, CLK3, CLN3, CLN5, CLN6, CLPTM1, CLPTM1L, CLTA, CLTB, CMTM2, CMTM5, CNKSR1, CNKSR2, CNNM2, CNOT1, CNOT10, CNOT2, CNOT9, CNPY2, CNTROB, COA8, COCH, COG4, COG5, COG7, COL4A3, COL9A3, COLEC12, COMMD3, COMT, COPB2, COPS3, COPS7A, COQ10A, CORO1B, CORO1C, COX10, COX4I1, CPED1, CPLX1, CPNE1, CPNE2, CPQ, CPSF1, CPSF4, CPSF7, CPT2, CR1, CRBN, CREB1, CRELD1, CRELD2, CREM, CRTC2, CRYBG1, CRYZ, CRYZL1, CSDE1, CSNK1E, CSNK1G3, CSTF1, CSTF2, CSTPP1, CTBP1, CTDSP2, CTDSPL, CTNNA1, CTPS1, CTSD, CTSH, CUEDC1, CUL2, CUL4A, CUL4B, CUTA, CWF19L2, CXCL8, CYB561D1, CYBC1, CYLD, CYP20A1, CYP27B1, CYP2D7, DAG1, DAP3, DAPK2, DARS1, DAZAP2, DBF4, DBI, DCAF11, DCAF4, DCPH1, DCTN2, DCTN3, DCTN4, DCUN1D4, DCXR, DDHD1, DDIAS, DDR1, DDT, DDX11, DDX19B, DDX23, DDX42, DDX46, DDX47, DDX49, DDX5, DDX60L, DEDD, DEFA1B, DENND1C, DENND4C, DEPDC5, DERA, DFFB, DGCR8, DGKA, DGLUCY, DHPS, DHRSX, DHX40, DIABLO, DIPK1A, DIS3L2, DISC1, DLAT, DLG1, DLG4, DMAP1, DMC1, DMPK, DMRTC2, DMTN, DNAJB1, DNAJB12, DNAJB14, DNAJC1, DNAJC10, DNAJC11, DNAJC14, DNAJC28, DNAJC7, DNASE1L1, DNMT1, DNMT3A, DOCK9, DOK2, DOK6, DPF2, DPF3, DPH2, DPH5, DPM1, DPP8, DPP9, DPY19L4, DRC12, DRC4, DRC7, DSE, DST, DTNBP1, DUS2, DUSP18, DUSP19, DVL1, DVL3, DZIP3, EBPL, ECD, ECHDC1, ECHDC3, ECM1, ECT2, EDN3, EEF1AKMT3, EEF1B2, EEF1D, EEF2K, EGF, EGFL7, EGLN2, EGR3, EHBP1, EHMT1, EI24, EIF1AD, EIF2A, EIF2AK2, EIF3C, EIF3D, EIF3F, EIF3J, EIF3K, EIF4A1, EIF4G1, EIF4G2, EIF5A, EIF6, EIPR1, ELAC2, ELAPOR1, ELAPOR2, ELF2, ELMOD2, ELOVL5, ELP3, ELP5, EMD, EML2, ENDOV, ENO3, EPB41L2, EPHB2, EPHB6, EPHX1, EPHX2, EPOR, EPS15, EPS8L2, ERAL1, ERAP2, ERBB2, ERCC3, ERF, ERI1, ERI3, ERMP1, ESRRA, EVA1C, EWSR1, EXOG, EXOSC2, EXT2, EYA3, EZH1, EZR, FAAP20, FAM110B, FAM111B, FAM117A, FAM149B1, FAM156A, FAM169A, FAM193A, FAM219B, FAM222B, FAM91A1, FANCB, FANCG, FANCI, FANCL, FBF1, FBL, FBLL1, FBN2, FBXL19, FBXL6, FBXO21, FBXO24, FBXO3, FBXO31, FBXO39, FBXO44, FBXW7, FCAR, FCER2, FCGR3B, FCHSD2, FCRLA, FCSK, FDPS, FDXR, FEZ1, FEZ2, FFAR2, FGD4, FGF13, FGFR1, FGFRL1, FGGY, FHIP2A, FHL1, FHL2, FIRRM, FKBP5, FKBP8, FLII, FLNB, FLOT1, FLYWCH1, FMC1-LUC7L2, FMR1, FNBP1, FNDC3A, FNIP1, FOCAD, FOSB, FOSL1, FOXP1, FOXRED1, FPGT-TNNI3K, FPR2, FRS2, FSAF1, FSTL1, FTO, FUOM, FXYD5, FYN, FYRD1, FZD3, G0S2, G3BP2, GAB2, GAB3, GABARAPL1, GABBR1, GAL, GAL3ST4, GALK2, GALNS, GALNT12, GALNT6, GANAB, GANC, GAPDH, GAPT, GAPVD1, GART, GAS2, GASK1B, GATA2, GATAD2B, GATD3, GBP3, GCLM, GCSAM, GDI2, GDPD5, GFM1, GFM2, GFPT2, GGA3, GIGYF2, GIMAP5, GINS4, GIPC1, GIT1, GLCE, GLIPR1, GLT1D1, GLYR1, GMFG, GMPS, GNA15, GNAS, GNE, GNG2, GOLGA2, GOLGA4, GORAB, GOSR2, GPATCH11, GPHRA, GPI, GPN1, GPR108, GPR137, GPRC5D, GRAMD1A, GRAMD1B, GRAMD2B, GRAP, GRHL1, GRK6, GSE1, GSPT1, GSTCD, GTF2H1, GTF2H4, GTF2IRD2, GTF3A, GTF3C5, GTPBP2, GTPBP8, GTSF1, GUCY1A1, GUCY1B1, GYG1, GZF1, HACL2, HAGH, HARS1, HAS3, HAUS2, HAUS4, HBG2, HBS1L, HDAC6, HDAC8, HDLBP, HEATR9, HEBP1, HELLS, HELQ, HEMK2, HES4, HEXA, HEXD, HEXIM2, HGF, HIC2, HIF1A, HIPK1, HLA-DOB, HLA-DPA1, HLA-DQA1, HMBS, HMCES, HMG20B, HMGCL, HNRNPA1, HNRNPD, HNRNPDL, HNRNPH1, HNRNPK, HNRNPL, HNRNPM, HNRNPU, HPN, HPS5, HRAS, HS3ST3A1, HSP90AB1, HSP90B1, HSPA8, HSPA9, HSPD1, HTATIP2, HTR6, HYAL2, HYI, HYLS1, IARS1, IDH1, IDH3G, IDI1, IFFO1, IFRD1, IFRD2, IFT122, IFT172, IFT54, IFT88, IGBP1, IGF1R, IKBKB, IKBKG, IKZF2, IKZF3, IKZF4, IL11RA, IL12RB1, IL12RB2, IL17RC, IL1RAP, IL32, IL4I1, ILF3, IMMT, IMPA2, INPP4B, INTS14, INTS7, INTS8, INTS9, IP6K1, IP6K2, IPO8, IQCB1, IQCC, IRAK4, IRF5, IRF9, ISOC2, IST1, ISY1, ITFG2, ITSN1, ITSN2, JAK2, JAKMIP1, JAKMIP2, JAML, JKAMP, JMJD6, JMJD7-PLA2G4B, JPT1, JPT2, JTB, KANSL2, KAT5, KAT7, KATNA1, KBTBD3, KCNAB2, KCNC4, KCND3, KCNH2, KCNJ15, KCNK17, KCNK7, KCNMA1, KCNQ1, KCTD20, KCTD21, KDM4C, KDM5D, KDM6A, KDM8, KHSRP, KIAA1328, KIDINS220, KIF13B, KIF1B, KIF21A, KIF22, KIFC3, KLF2, KLF4, KLF7, KLHDC3, KLHDC4, KLHL2, KLHL32, KLHL8, KLRC1, KLRC4-KLRK1, KLRG1, KMT2A, KMT2C, KMT2E, KMT5A, KMT5B, KNOP1, KNSTRN, KPNA2, KRIT1, KRT72, KTN1, KXD1, KYAT3, L3MBTL3, LACTB2, LAG3, LAMB2, LAMP5, LAMTOR1, LANCL3, LARP1, LARP1B, LARP7, LARS1, LAT, LAT2, LCLAT1, LCOR, LDHA, LDHD, LDLR, LEF1, LEMD2, LETMD1, LGALS4, LGALS8, LGALSL, LIAS, LIG1, LIG4, LILRB1, LIMS4, LIN54, LIPT1, LMAN2L, LMBR1, LMNA, LMNB1, LMTK1, LNPK, LONP1, LPAR5, LRBA, LRCH3, LRFN3, LRP8, LRRC14, LRRC24, LRRC32, LRRC37A, LRRC37A3, LRRC45, LRRC69, LRRC75B, LRRC8B, LSP1, LSR, LTBP1, LTBP4, LTBR, LTF, LTO1, LY6E, LY9, LYG1, LYPLA2, LYRM1, LYSMD4, LYZ, M6PR, MACF1, MAD1L1, MAEA, MAGT1, MAK, MALT1, MAMLD1, MANBAL, MAOB, MAP1LC3A, MAP2, MAP3K10, MAP3K12, MAP3K13, MAP3K7CL, MAP3K9, MAP4, MAP4K2, MAP7D2, MAP9, MAPK8, MAPKAP1, MAPKBP1, MAPRE2, MARK2, MAT2B, MATR3, MBD1, MBD4, MBNL1, MBNL3, MBP, MCCC1, MCF2L, MCM3, MCU, MDFIC, MDH1, MDK, MDM2, MDM4, ME3, MECP2, MED17, MED23, MED24, MED29, MEF2A, MEF2B, MEF2C, MEF2D, MEIS1, MEPCE, MESD, METRNL, METTL13, METTL5, METTL6, MFAP3L, MFNG, MFSD12, MFSD6, MGAM, MGAT1, MGLL, MIB2, MICU1, MIEF1, MIEF2, MIER1, MIF4GD, MINDY2, MINDY4, MKRN1, MKRN3, MKS1, MLH1, MLH3, MLKL, MMADHC, MME, MMRN1, MNMIP1, MOB4, MON1B, MORF4L1, MORF4L2, MOSPD3, MPHOSPH6, MPHOSPH9, MPI, MPND, MPP3, MPP7, MPPE1, MPRIP, MPST, MRC2, MRNIP, MRPL11, MRPL23, MRPL28, MRPL3, MRPL39, MRPL43, MRPL48, MRPL49, MRPS27, MRS2, MRTFB, MS4A6A, MSANTD2, MSANTD3, MSANTD4, MSH2, MSH6, MSMO1, MSRB1, MSRB3, MTA3, MTDH, MTFR1L, MTIF2, MTMR12, MTMR14, MTMR2, MTNAP1, MTO1, MTSS1, MTX3, MVK, MX1, MX2, MYADM, MYG1, MYL5, MYLK, MYO18A, MYO19, MYO1C, MYO5B, MYO9B, MZF1, NAA10, NAA38, NAA50, NAA60, NAAA, NAALADL1, NACA, NACC1, NAE1, NAGPA, NAIP, NAP1L1, NAPA, NAPEPLD, NARF, NARS1, NAT1, NAT10, NAT9, NBPF1, NBPF12, NBPF15, NBPF20, NBPF9, NCAPD3, NCAPH2, NCK1, NCKIPSD, NCOA4, NCOA7, NCSTN, NDRG3, NDST1, NDUFS3, NDUFS7, NDUFS8, NDUFV2, NECTIN2, NEDD4L, NEIL1, NEIL2, NEK6, NELFE, NF1, NF2, NFATC2, NFATC3, NFE2L1, NFIA, NFIX, NFKB1, NFYC, NHLRC4, NIF3L1, NIPA2, NKAPD1, NLRC5, NLRP3, NMB, NMNAT3, NMRAL1, NMT1, NOL3, NOL4L, NOL8, NOMO2, NOMO3, NONO, NOP2, NOS1AP, NPEPL1, NPIPA2, NPIPA3, NPRL2, NPRL3, NR1H2, NR4A1, NR4A2, NRBP1, NSD1, NSD2, NSL1, NSMCE1, NSUN7, NT5C2, NT5C3A, NT5E, NTMT1, NUBP2, NUCB2, NUMB, NUMBL, NUP62, NUP93, NUSAP1, NWD1, OAS1, OAS3, OASL, OBSL1, OCIAD1, ODAD4, ODC1, ODF2, OFD1, OGDH, OLFM2, OLFML2A, OPN3, ORAI2, ORC4, OSBP2, OSBPL10, OSBPL3, OSBPL6, OSGEPL1, OSGIN1, OSGIN2, OSM, OTOF, OTUD6B, OXLD1, OXNAD1, P2RY10, P3H4, P4HB, P4HTM, PAAF1, PABIR3, PABPC1L, PABPN1L, PAFAH1B1, PAK6, PALM2AKAP2, PAM, PAN2, PAOX, PAPLN, PAPOLA, PAQR4, PAQR6, PARD3, PARK7, PARL, PARM1, PARP11, PARPBP, PARVG, PAXBP1, PAXIP1, PBX1, PC, PCCA, PCGF3, PCK2, PCM1, PCNX2, PDCD10, PDE12, PDE4A, PDE8A, PDE9A, PDGFC, PDHB, PDK1, PDLIM5, PDP1, PDPR, PDSS2, PEBP4, PEDS1, PER1, PEX13, PEX6, PFAS, PFKFB3, PFKFB4, PFKM, PGAM5, PGAP3, PGD, PGRMC2, PGS1, PHACTR1, PHB1, PHETA1, PHF12, PHF14, PHF19, PHF2, PHF3, PHKB, PHLDB2, PHLDB3, PHLPP2, PHTF2, PIAS2, PIBF1, PID1, PIGA, PIGK, PIGS, PIGW, PIK3C2A, PIK3CA, PIK3CD, PIK3R1, PIN4, PIP4K2C, PIP4P2, PIP5K1A, PISD, PKD1, PKDCC, PLA2G6, PLAG1, PLAGL1, PLAUR, PLCB1, PLCH2, PLD2, PLEKHA7, PLEKHG4, PLEKHM1, PLEKHN1, PLK4, PLSCR1, PLXDC1, PLXNB2, PLXNB3, PMS1, PNKP, PNPLA8, PNPO, POLB, POLD1, POLD3, POLDIP3, POLG, POLL, POLR2B, POLR2F, POLR2J3, POLR3D, POLR3E, POMC, POP4, PORCN, POU2F1, PPFIBP1, PPIE, PPIG, PPIL2, PPIL3, PPIP5K1, PPM1E, PPM1K, PPP1R12A, PPP1R12B, PPP1R2, PPP1R8, PPP2R1B, PPP2R2B, PPP2R5C, PPP6R3, PPT2, PQBP1, PRC1, PRDX2, PREB, PREPL, PRICKLE1, PRKACA, PRKAG2, PRKCG, PRKCH, PRKCQ, PRKCSH, PRKD2, PRKD3, PRKRA, PRMT2, PRMT2IP, PRMT5, PROS1, PROSER1, PROSER2, PRPF39, PRPS2, PRPSAP2, PRR14, PRR36, PRR5L, PRRT3, PRSS33, PRX, PRXL2A, PSEN1, PSMB5, PSMC3, PSMC3IP, PSME2, PSME3, PSME3IP1, PSMG4, PSPC1, PSRC1, PTAFR, PTCH1, PTGR1, PTGS1, PTGS2, PTK2, PTP4A3, PTPN13, PTPN14, PTPN4, PTPN7, PTPRA, PTPRJ, PTTG1IP, PUF60, PUS3, PVALB, PXN, PYCR1, QDPR, QKI, QSOX2, QTMAN, QTRT1, R3HDM2, RAB11FIP3, RAB11FIP4, RAB1A, RAB28, RAB30, RAB36, RAB3IP, RAB40C, RAB43, RAB5A, RAB5B, RAB5C, RABEP1, RABL2A, RACGAP1, RACK1, RAD17, RAD51B, RAD51C, RAD51D, RAD52, RADX, RAF1, RALGDS, RAP1B, RAP1GAP, RAP1GDS1, RAPGEF6, RASGEF1A, RASGRF2, RAVER2, RBBP4, RBCK1, RBIS, RBM12B, RBM25, RBM47, RBPJ, RCAN3, RCC1, RCL1, RDH11, RDH13, RECQL4, REEP1, REEP4, REEP5, RELA, RELT, RERE, REXO2, REXO4, RFFL, RFX3, RGS9, RHBDD1, RHD, RHOC, RHOH, RIBC1, RIC1, RIC3, RIDA, RIN1, RIOX2, RITA1, RLIG1, RLN2, RMI1, RNF10, RNF13, RNF146, RNF157, RNF19A, RNF214, RNF217, RNF41, RNFT1, RNFT2, RNH1, RNPS1, RPE, RPGR, RPL22L1, RPL26, RPL31, RPL36A, RPL7, RPLP0, RPRD1A, RPS10-NUDT3, RPS2, RPS27L, RPS3, RPS3A, RPS5, RPS6KA2, RPS7, RRBP1, RRP12, RSBN1, RSL1D1, RSRC1, RTEL1, RTN1, RTN2, RTTN, RUFY2, RUFY3, RUFY4, RUNDC1, RXYLT1, SAAL1, SAC3D1, SAE1, SALL4, SAMD9, SAP30BP, SARS2, SART3, SAT1, SATB2, SAV1, SAXO5, SAXO6, SBDS, SBF1, SCAF4, SCARB1, SCLT1, SCMH1, SCML1, SCNN1D, SCO2, SCOC, SCP2, SCRN3, SCYL1, SCYL3, SDC2, SDCBP, SDHAF2, SDHD, SDR39U1, SEC11C, SEC13, SEC23B, SEC23IP, SEC31A, SEC61A2, SECISBP2L, SECTM1, SEH1L, SELENBP1, SELENOO, SELENOW, SELP, SEMA3B, SEMA4A, SEMA4D, SEMA4F, SEMA6C, SEPSECS, SEPTIN1, SEPTIN5, SEPTIN6, SERF1A, SERF1B, SERF2, SERP1, SERPINE2, SERPING1, SETD5, SETD6, SETMAR, SGSM2, SH2D1A, SH3BP5, SH3GLB2, SH3TC2, SHISA5, SHKBP1, SHMT2, SHOC2, SHPRH, SIAE, SIGLEC6, SIGLEC7, SIMC1, SIPA1L2, SIRPB1, SIRT2, SIRT4, SIRT6, SIVA1, SKAP1, SKP2, SLA, SLAIN1, SLAMF1, SLC10A3, SLC12A6, SLC14A1, SLC16A10, SLC19A1, SLC1A5, SLC22A16, SLC22A17, SLC22A23, SLC23A3, SLC25A17, SLC25A19, SLC25A22, SLC25A39, SLC27A3, SLC29A2, SLC2A11, SLC2A8, SLC35A2, SLC35E1, SLC35F2, SLC35G1, SLC38A5, SLC39A1, SLC39A10, SLC39A13, SLC39A9, SLC3A2, SLC43A2, SLC4A1AP, SLC4A5, SLC66A1, SLC6A4, SLC9A5, SLFN12, SLITRK4, SMARCA2, SMARCA4, SMARCC1, SMARCD3, SMC4, SMC6, SMG1, SMIM8, SMN2, SMOX, SMPD1, SMPD3, SMTN, SNAP23, SNRNP27, SNX10, SNX11, SNX12, SNX16, SNX19, SOAT1, SORD, SORT1, SOS2, SOX13, SOX5, SOX6, SP100, SPACDR, SPAG4, SPAG8, SPAG9, SPAST, SPATA13, SPATA2, SPATS2, SPATS2L, SPG11, SPHK2, SPI1, SPIDR, SPINK8, SPINT1, SPINT2, SPRED3, SPRY2, SPTAN1, SPTLC2, SRGAP2, SRP72, SRSF11, SS18L2, SSBP3, SSR2, ST3GAL1, ST3GAL3, ST3GAL5, ST3GAL6, ST6GAL1, ST7, STAG2, STARD10, STARD3NL, STAT1, STAU1, STIM2, STIP1, STK24, STK25, STK26, STMN1, STRBP, STRN, STXBP1, STXBP2, SUGP1, SUGP2, SULT1A1, SUMO1, SUN1, SUPT3H, SUPT5H, SUPT7L, SURF4, SUSD1, SYN3, SYNE2, SYNGAP1, SYNGR2, SYP, SYPL1, SYVN1, TAB1, TACC1, TACC3, TADA2B, TAF1, TAF1C, TAF1D, TAF2, TAFA2, TAGLN, TAMM41, TAOK3, TARDBP, TARS1, TATDN1, TAX1BP1, TAX1BP3, TBC1D1, TBC1D24, TBC1D30, TBC1D31, TBC1D5, TBC1D7, TBC1D9B, TBCE, TBCK, TBL1X, TBL1XR1, TBL2, TBL3, TBP, TBXAS1, TCAF1, TCEA2, TCF12, TCF3, TCF4, TCF7L2, TCN2, TCOF1, TCTN1, TCTN2, TDG, TDRD3, TEAD2, TEDC1, TEFM, TENM4, TENT2, TES, TEX261, TFDP2, TFPI, TGFB3, TGFBR3, TGIF2-RAB5IF, THAP3, THAP9, THEMIS, THNSL1, THOC5, THTPA, TIA1, TIAL1, TIMM13, TIMM23B, TIRAP, TJAP1, TJP2, TJP3, TK2, TLCD1, TLCD4-RWDD3, TLE3, TLK2, TLR10, TLR6, TM2D1, TM7SF3, TM9SF4, TMCC2, TMED2, TMED3, TMEM119, TMEM120B, TMEM121B, TMEM129, TMEM131L, TMEM14B, TMEM168, TMEM176A, TMEM176B, TMEM177, TMEM218, TMEM222, TMEM230, TMEM255A, TMEM43, TMEM53, TMEM63B, TMEM8B, TMEM9, TMEM94, TMEM9B, TMOD3, TMPRSS13, TMTC2, TMUB2, TNFAIP2, TNFRSF11A, TNFRSF12A, TNIP1, TNK2, TNKS, TNNT1, TNPO2, TNR, TNS2, TOGARAM1, TOM1, TOP1MT, TOP3B, TOP6BL, TOR1AIP1, TP53, TP53BP1, TPD52, TPM1, TPM4, TPRG1, TPT1, TRA2A, TRAF1, TRAF2, TRAF6, TRAPPC1, TRAPPC3, TRAPPC6B, TRDMT1, TREML4, TREX1, TRIM23, TRIM26, TRIM37, TRIM39, TRIM66, TRIM73, TRIM8, TRIO, TRIP11, TRIP12, TRIT1, TRMT1, TRMT10B, TRMT2A, TRMU, TRPM4, TRPV2, TSC1, TSC22D3, TSEN2, TSG101, TSGA10, TSPAN17, TSPAN3, TSPAN32, TTC14, TTC17, TTC3, TTC7A, TTC7B, TTC9C, TTLL7, TUBA1B, TUBD1, TUBGCP5, TVP23B, TVP23C, TVP23C-CDRT4, TXNDC9, TXNL4A, TXNRD2, TYMS, TYW5, UBA1, UBA3, UBA52, UBAC2, UBALD1, UBASH3A, UBC, UBE2D2, UBE2D3, UBE2D4, UBE2E3, UBE2F, UBE2G1, UBE2N, UBE2V1, UBIAD1, UBR3, UBTF, UBXN11, UHMK1, ULK2, ULK3, ULK4, UMPS, UNC119, UNKL, UPRT, URI1, USO1, USP10, USP11, USP14, USP15, USP19, USP28, USP32, USP34, USP36, USP39, USP42, USP49, UTP4, UTY, VAMP1, VAMP8, VAPB, VAV2, VDR, VIM, VIPR1, VIRMA, VMA22, VOPP1, VPS11, VPS29, VPS35L, VPS37A, VPS51, VRK3, VSIG4, VSTM1, VTA1, VWCE, WASF3, WBP2, WDCP, WDR17, WDR20, WDR25, WDR45, WDR6, WDR75, WDR81, WDR89, WDR90, WDR91, WDSUB1, WFIKKN1, WFS1, WHR1, WIPF1, WNT5B, WRAP53, WSB1, WTAP, WWP2, XBP1, XCL2, XIRP2, XKRX, XPNPEP1, XRCC3, XRRA1, XYLT2, YIPF1, YIPF2, YIPF5, YPEL4, YTHDC1, YTHDF3, YWHAE, YWHAZ, YY1AP1, ZBED1, ZBTB20, ZBTB32, ZBTB44, ZBTB46, ZC3H11A, ZC3H12D, ZC3H14, ZC3H7A, ZCCHC10, ZCCHC17, ZCCHC8, ZCWPW1, ZDHHC16, ZDHHC3, ZDHHC5, ZEB2, ZFAND6, ZFHX3, ZFP28, ZFP36L1, ZFP69, ZFR, ZFTRAF1, ZFX, ZFYVE16, ZIK1, ZKSCAN5, ZMYM1, ZMYM4, ZMYND15, ZMYND8, ZNF10, ZNF12, ZNF124, ZNF133, ZNF138, ZNF17, ZNF174, ZNF200, ZNF212, ZNF213, ZNF219, ZNF225, ZNF23, ZNF235, ZNF236, ZNF248, ZNF264, ZNF273, ZNF274, ZNF281, ZNF292, ZNF302, ZNF331, ZNF333, ZNF33A, ZNF35, ZNF382, ZNF385A, ZNF397, ZNF410, ZNF419, ZNF438, ZNF461, ZNF473, ZNF492, ZNF493, ZNF496, ZNF506, ZNF517, ZNF521, ZNF525, ZNF550, ZNF559, ZNF565, ZNF566, ZNF573, ZNF577, ZNF582, ZNF583, ZNF585A, ZNF586, ZNF587, ZNF594, ZNF606, ZNF611, ZNF614, ZNF615, ZNF619, ZNF621, ZNF630, ZNF638, ZNF668, ZNF682, ZNF691, ZNF692, ZNF7, ZNF701, ZNF704, ZNF706, ZNF74, ZNF770, ZNF786, ZNF79, ZNF80, ZNF814, ZNF821, ZNF83, ZNF839, ZNF85, ZNF860, ZNF875, ZNG1A, ZNG1F, ZPR1, ZRANB3, ZSCAN21, ZSCAN23, ZSCAN32, ZYX
